Paper: PMC6276555
Source: Rummagene, which extracts columns of genes from supplementary tables. Genes are given as human symbols even where the study used another organism, and not in the table's order.

Column: sky383.nxml--Gene
Genes (5): TJP1, IL10, IL17A, IL6, IL22
